Paper: PMC9297641 (part 67 of 92)
Source: Rummagene, which extracts columns of genes from supplementary tables. Genes are given as human symbols even where the study used another organism, and not in the table's order.

Column: 12920_2022_1306_MOESM3_ESM.xlsx-GO_gene_sets_used_in_the_GSEA-Unnamed_190
Caption: Additional file 3. GO and KEGG gene sets used in the GSEA
Genes (665): MTNR1B, SELL, POLR2J, STAR, TRPM4, LAX1, ARF4, PHF6, WNK1, PIK3R2, PRSS3, RDH11, ISL1, RAB27B, CCR6, MTMR4, SLC12A2, YIF1B, CD81, MYBPC3, MEGF10, DNAJC6, MAP3K5, PPFIA3, TRIP13, DSP, EPDR1, ERRFI1, CBFB, SLC2A4, AFF4, YY1, NOTCH2, PRICKLE1, RTTN, LATS1, PNPLA2, GDPD2, G3BP2, CA6, JRK, RPS6KA4, TRPV4, ZNF598, MYO5A, SNX6, YWHAZ, MYH3, LBR, FGF19, PPFIA4, BEX1, ABHD8, PROP1, MYH6, ATP6V0B, PRMT8, SLC34A3, GDF15, PTPRQ, GCH1, TARDBP, LGALS1, KIF11, LSM10, APC, PIGB, IL6ST, IL21, MMP15, SETBP1, MAPK1, SLC35D1, GNE, RPS15, PPP2R5E, LRP6, KCNA3, NPR2, FOXP3, ACO1, SLC4A1, MRPL12, SFTPB, ASXL1, PLCG2, HLA-DQB1, NTRK1, CREBBP, LEPROT, POMGNT1, IL12A, RPL35, TF, NUMB, TSEN2, NPY2R, BCAT1, CDH2, GLRX2, KIF25, FLI1, TRPC1, ABCB4, USH2A, COG6, GOLPH3, PRKDC, CAD, ITGB3, KIAA1586, FANCL, TGFA, FANCC, SEMA5A, NOS3, RDH12, TSPAN7, RELA, TMEM98, TRAPPC4, ACSM3, ZMPSTE24, DUS1L, SLC25A11, NTSR1, STAG2, SLC11A1, PARS2, PDCL3, WDR48, FBXL20, UBA52, SYVN1, TSEN34, LEF1, BRIP1, TLR4, RBM28, EDARADD, SUPT6H, CAMK2B, ITPA, ALG12, LFNG, RASA1, PTEN, USP37, ACTN2, CDKN2C, RAB4A, NPR1, PSMB2, MEGF8, PRKCI, MED12, SDHD, ST3GAL3, PNKP, TEK, PKHD1, MTX2, MYO5B, SEMA4A, POFUT3, IL1B, TMSB4X, SEMA5B, TRIM5, TUBB2A, COX8A, TACR3, COG4, OVOL2, FBXW11, PPP2R5D, LMBRD1, IDH3A, ARL6IP6, LIPA, NR1H2, AP1M1, ATP2B3, COX5A, BFSP2, RAD51C, ERCC5, IRS4, ATAD3A, GSTM2, RPS6KA3, UBE2Q1, COPS4, EIF4ENIF1, VPS37A, TLR2, TPM3, INPP5E, ITGB2, POGZ, PDE6G, F8A1, IFT74, VIL1, EFHC2, AHDC1, MAPT, NPFF, CCNE1, PLOD3, SSPN, CEP290, FSD1, JMJD1C, CHD7, UTP15, MMP3, PHF11, ATP6V0A2, PDPK1, DYNLL1, OXTR, BECN1, SPARC, SPTBN1, TIMP2, RPS15A, PTP4A1, KPTN, PSMD12, RSRC1, GLRX5, NF1, RAPGEFL1, NOLC1, SCNN1G, TDRD1, CASP1, PSMD5, UBE2B, CARD11, SPRR2G, ABCB11, PRG4, NCF2, VAMP2, C5AR1, TRIM62, ANKRD11, GPAM, COG8, PLAGL1, CFL2, PLXNA1, PSMA2, SMAD7, KRTAP5-9, COQ5, MINK1, SH3KBP1, ABCB1, KNTC1, CD3E, RREB1, HPGD, SMAD3, TRPV5, KLHL6, ATP6V1A, WNT6, STC1, TRIM37, MKKS, LRFN3, CLIC2, MYLK, IL11RA, MAP2K1, TBX3, PIGL, BUB3, CCNE2, RBPJ, MDM2, GK, USP26, NHLH1, CCBE1, BNIP3L, CYP19A1, RIOK2, LRIG2, MECP2, ARHGEF1, PRKACA, PTDSS1, RPAIN, SPHK1, COX7B, MCTP2, FTO, FARS2, PLEKHG2, NPC1, SNRPE, TFAP4, AP3B1, RPS19, FBXW7, ETV6, SLAMF8, SERPINE1, CAPN3, PHACTR4, VEGFA, FGF5, CXCL9, MMP1, SLC25A19, THOC1, OAZ3, FBN1, OCRL, BMPR1A, HSPB1, SMYD3, PTN, WDR33, RAI1, PAM, EED, KRT9, SATB2, REST, SAR1A, MORC2, PDE8A, LPP, GSC, NTN1, RAB5A, NRP1, FANCB, WNK2, TPR, RSPRY1, RYR1, SRC, MYO5C, SRR, SNRPD1, TNFSF10, HGS, NUP98, PSMB10, DDX6, PLCE1, EPB41L5, ZNF408, MYL2, NFKB2, PARP14, EMG1, PPP2R3C, HSPA8, LSM2, CD200, HCCS, MLH1, HRH2, MRPL9, BSND, NEK1, SQSTM1, ERLIN2, SLPI, DDX41, PAFAH1B1, PRKCE, DYNLRB1, IL33R, ACAD9, EIF2AK3, TKT, CDKN1B, CA4, MAPK8IP3, FOXP1, BCL2, OPRM1, SLC8A3, VNN1, IRF3, NFKB1, TRPC5, AVPR1A, PARD6A, OR5B2, SMOC1, DZIP1L, PLVAP, ZBTB16, CDKL3, ESX1, ALG13, RB1, LZTR1, NFKBIZ, RRM2B, CBL, MTM1, USP36, NDUFS1, RARG, DOCK10, STAM, TUBGCP6, LDLRAP1, STX16, ATP2B4, COL4A2, PDGFRB, SBDS, ADAMTSL2, HERPUD1, TWIST1, FRAS1, CD83, OR52N1, DHX38, ARHGAP15, CCDC51, BMP5, RRM2, RFC2, PNPLA8, SLC23A1, SIAH1, TSC1, HMGA2, EP300, TNF, TMEM43, LAMB2, MAN2B1, NOTCH1, IL23A, ARPC1B, PRKG1, ACTN4, ACACA, CACNA1I, BRCA2, PPP1R3F, PDE6A, LLGL1, KIF15, EIF2B2, RASSF2, SDHB, RAC2, OBP2A, VAV1, IL10, DTNBP1, BGN, PPP2R2A, PLP1, IRX1, LGALS3, MNT, CLIC5, NSUN2, NOX4, TMEM106B, PENK, CNOT3, PRKAG3, WASL, BID, MEF2A, SIGIRR, CCL21, SPTBN2, SEMA3G, CCDC28B, SNRPN, TMEM38A, ATP1A4, DYRK2, RUVBL1, MYO1C, TAS2R5, MADD, CANT1, KPNA1, NDE1, MYH9, CEP192, LRP1, IFT140, ELN, SLC25A1, CACNG6, GPR101, WDFY3, UMPS, PKP2, GBA2, TGFBR3, NDUFS2, RHOA, PRKCG, XPO5, ATP8B4, NONO, ATM, RAD21, LEP, SARS2, PURA, CD22, NPPC, SLC2A1, HIC1, ITPK1, P4HB, LRP3, ARL5C, ATN1, HOXD13, TSEN54, ZNF304, TREM2, TCF4, GEMIN4, TMCO1, CCDC62, TBX22, LTBR, SMAD1, CHMP6, NR3C1, PRKCQ, PTPRA, SLC9A1, INHBB, RIOK3, POLK, FIP1L1, PABPN1, TLR9, FOS, SOX6, SH3BP5, TNFRSF1B, SP1, RPL7, ZFYVE1, ACSL4, PDGFRA, CBX8, TMTC3, TAF15, HBB, MFGE8, TGFBR1, SCARB2, OAS2, VCP, YES1, SLC24A1, HSP90AB1, CHST3, SEMA3E, TRRAP, SMO, MRPS25, LPIN2, G0S2, KCTD1, STAU1, ADIPOR1, RIPK2, TGFBR2, IDUA, PRPH, RNASET2, SYNE2, ARID4A, ANAPC1, PPM1F, AVP, CAMK2G, IL13RA1, FANCG, CCL2, REEP1, TCN2, DGCR6, SGCB, FANCD2, PLA2G6, TPST2, PRKAA1, PNPT1, LEPR, NEK9, CCNA1, CAV1, TUBB2B, DAG1, PSME1, SLC25A12, BTRC, WNT3, KALRN, ADIPOQ, RFWD3, PSAT1, NFKBIL1, RARRES2, TLK2, ATP6AP1, ACE2, TNXB, LAMB3, TRIP4, PTPRC, APP, WNT5B, TGFB1, GRM8, CACNA1B, GATA1, WT1, KRT17, TNRC6C, MEF2C, SNX14, MDH1, LMOD3, IRF1, NDP, TIA1, BCOR, YBX1, NGRN, PIGT, PTPN11, HIP1R, RSAD2, PTK2, RAB11A, ZRANB1, PLA2G2A, RPN2, DPM1, PAWR, ERCC1, CALR, MYOT, NTF3, SREBF2, RTN4

Column: 12920_2022_1306_MOESM3_ESM.xlsx-GO_gene_sets_used_in_the_GSEA-Unnamed_191
Caption: Additional file 3. GO and KEGG gene sets used in the GSEA
Genes (656): PRRT1, VEGFB, CACNB3, UBE3B, FADD, NDUFS7, IL6ST, GLI3, CALM2, LRP8, JUP, RET, WNT1, FXYD1, WDR19, BMP7, BAALC, SNCA, LAMP2, ACVR2A, VPS13C, RAB25, TOE1, NTRK2, NDUFA10, TIA1, RAB27A, FOXP3, RAD54B, AMIGO1, FBN1, TRAPPC4, PLD1, MTX2, RPS20, CLSTN3, PLCG1, TBK1, IKBKG, HSP90AA1, NCK1, INPP5D, CD3E, LTF, NDUFV2, ALS2, FRAS1, USP44, UVRAG, ZNF436, ENC1, POLG, RFC2, MYLK, BCL3, LRP1, HDAC3, MPL, ASXL2, CBS, MGP, RPS6KB1, RPS27, RPS29, TMCO1, FLNB, SEMA5A, ATR, S100A4, BANF1, TYRO3, QDPR, KLHL15, BPI, KCTD17, CD36, CBL, ZBTB7B, TOMM7, EZH2, PEX1, FBXL4, METTL3, CALR, CCBE1, PPP1R9A, LMOD3, GATA1, TRIM41, SBDS, ERRFI1, POLR1D, CNOT4, SART3, JAK2, EBP, LAMB3, CALM1, SMARCD3, NFKBIA, MYBPC3, BCKDHB, SPRR3, CNOT2, SON, FAT4, SLC25A14, PRKCQ, SLC39A4, GPC3, VPS13B, FGF23, CDK5RAP1, TRAF7, PML, HPGD, PRDX1, HDDC3, PAFAH1B2, MYH7, IRF2, TSC2, MT1A, LRP5, SEMA6D, COX8A, TM6SF1, TRPV4, ELMO3, CDC25A, SLC10A7, CRLF1, OR5AN1, TTC7A, STK36, TYROBP, HM13, BAG4, PCCB, SPHK2, TRMT1, FURIN, PGM3, PRCC, RAD51C, TBC1D22B, RPL5, TGFBR2, KCNA6, CAV3, PGS1, PEX6, ROCK2, PSMC1, CD79A, RUNX2, MRPL1, TF, RSPRY1, NFATC1, HCFC1, MTMR2, PTPRJ, KIAA0319L, GUCY2D, PODXL, SCD, DGCR6, NOX3, USF1, CCL25, VILL, NTRK1, DYRK2, BCR, INPP5E, SYCE1, CD28, SCN10A, CHSY1, LZTS2, TPM3, KRT16, KPNA2, FTSJ1, ALDH5A1, FANCE, HYAL2, ACAT1, IL1B, CASP2, RNPC3, IL1RAPL1, LRRC32, NIN, MYH9, KCNJ10, DDX6, PRKAR1A, ATP10A, LBR, BOK, PSMA5, TTC8, CBFA2T3, NONO, SOCS5, CCNB1IP1, TFPI, ALDH4A1, FBXO7, EIF2B5, MYO1B, PXK, UQCRB, PTAFR, MAP2K2, SLC11A1, LIPT1, SHH, INPP5A, GEMIN4, IL18RAP, TNFRSF13B, IL12RB1, SEMA3G, WFS1, EXOC7, DOC2B, HADHB, DHX38, IPO11, SMARCA4, SMC3, NHERF2, IRS2, CADPS, ALDH6A1, TRMT5, FRG1, LRP6, IL12A, PSMB3, CASP10, ABCD3, STAR, ATP2A1, MYC, TCL1A, RYR1, CD244, TWIST1, DHH, TP53, PORCN, ATAD3A, PAX8, ITSN1, METTL5, WNT2, GJB1, AKT2, IL4, FANCA, SDHB, LMBR1L, KIF22, SDHD, RPL14, KHSRP, NPHS2, UBB, OR4F29, ANKRD11, MECP2, CDC16, PPP2R1A, DISP1, UBE2L6, UMOD, TGFB3, SLC35A2, CTNNB1, C19orf12, PPARG, AVPR1A, PSME2, SOCS1, SMPD3, DHX16, RAB3GAP1, PDE3A, SPARC, OSM, MLH1, PRELP, DCLRE1C, EPS8L1, POLE, ITPKA, PDGFRB, MSX2, PRKAB2, PPM1D, FCHSD2, FLI1, RNMT, AIFM1, DALRD3, HK3, THOC3, TCHP, VAMP1, PBK, IL21, KCNE1, PGAP1, JPH3, YTHDF2, VPS37B, SOD1, NF2, ATP7B, SIAH2, PSMD13, GYG1, FAM3A, ELOVL5, RPL15, ODF1, PSMD7, NEUROD2, RBBP5, GRPR, DRD3, NPM1, B3GALNT2, BTC, PIGM, SRC, PSAT1, ITGB3, SETMAR, AP3D1, NRCAM, PPCS, PRKG1, MYH3, CEP135, APLN, ACTG2, GPR101, PKIB, COQ6, ZC3H15, ALDH1A2, BCL10, NDUFS2, MELK, LAT, OSGEPL1, AMMECR1, MCTP1, ARSB, AGPAT3, TRPM4, STAG2, BANK1, KCNQ3, DNM1L, KISS1, FZR1, CYP27B1, GCH1, TNFSF18, KCNAB3, PTCH2, DOK3, CXCR4, MYBL2, CACNA1H, HECW2, ATM, PSEN1, CREB3L1, RREB1, TNF, AURKB, CCNA2, ASCL1, TMBIM1, YY1AP1, GTF2IRD1, PRKCZ, AXIN1, TBCD, ALPL, PTEN, SPTBN4, MARK1, PEX19, MGAT2, RPL26, GOPC, NUCB1, RNF40, CHMP7, CALU, PTPRC, USP45, SAR1B, BMPR1A, DCHS1, MCM4, CREBBP, PPP1R10, PDE9A, PRKACB, BSG, VPS11, GBA1, KRT18, TACR1, CAV2, OR4F5, FTO, ELN, OXA1L, ACTB, OFD1, SPAG9, KDR, SYP, BSCL2, ABCA1, SH3KBP1, MPO, MAPK7, DDIT4, RRAS2, COG4, RNASE2, RTKN, RNF138, IFT88, WDR35, CXCL9, TRIB3, INSIG2, NANS, NOG, DERL1, PPBP, PSENEN, SLC9A1, ACOX1, TTLL7, EXO1, MRAS, CD3D, SMPD1, MYOT, NR1H4, ATP2B4, STK11, GSTO1, ELOVL4, TUBB2B, IFT52, TNNI3, PDGFB, POLR2K, SLC28A3, ACTR10, NR1D1, PLCE1, AXIN2, PTPN2, SMAD7, NINJ1, HSPA8, TERF2IP, BAZ1B, CA9, PDE4D, RHOG, NEK1, PLEKHA1, PFKFB2, NEXN, MCTP2, YBX1, DPAGT1, CCL3, PBX1, ATP1B1, SNRPD2, PDE6D, MAG, PER1, DOCK7, RPL7A, LIME1, ODAD4, TIFAB, ACTG1, TBL1XR1, COX15, BRCA2, YIF1B, PDE6H, CNOT12, TPST1, FAM50A, OASL, ACE2, HSPA1A, WNT11, RB1, ANXA9, SMAD4, FMNL1, PPIA, TFG, BRCA1, TMTC4, DUSP26, SLC12A6, CRTAP, MANBA, LGALS9, VAMP8, PINK1, SLC2A3, PLA2G6, NPR2, TRIM52, ID2, VCAM1, KLHL12, SNRPF, GPRC5B, GANAB, RAB5A, KCNK4, SLC39A8, SMARCE1, MAD2L2, TFAM, ZBTB16, CSNK2B, NHLH2, PPP3CA, USP2, NTRK3, SMPD2, DOC2A, NOTCH1, GAL3ST2, GATA4, DKK1, CCL2, MEF2A, HSD17B12, PCSK5, IRS4, ADAMTS17, RFX3, LEPR, STAT5B, MBD3, RRBP1, GSTP1, ANK1, PLXNA1, SSH2, TCF12, HIRA, CDK10, FARS2, LNPEP, TAF15, PPFIA1, CCT6A, HIF3A, ABCB4, PIK3CD, HIP1R, CASK, VEGFA, ITSN2, RUNX1, SETBP1, TCP1, SERTAD2, MMP8, STX1A, TEKT1, IL1RN, RDX, FLNA, HYOU1, SETD1A, WNT7A, SEMA5B, GPR137, EPB41L5, NUP98, PTPRA, BARD1, TPM2, SLC8A1, MYL4, TUBG1, GPR15LG, PSMD6, RAC3, CCNB1, UBE2T, IQCB1, WNT10A, TGFB1, XPO4, FIP1L1, CAV1, APP, RP1L1, ERCC6, BCL2, TBC1D24, TSEN2, NUP188, CDKL5, DDX3X, INSR, GGH, KRT1, IQGAP1, DAG1, MAK, DCTN5, NDUFS3, POGZ, MRPS18C, BMPR2, RBM8A, P2RX1, RGMA, MED12, TPCN1, DNAJA3, SIL1, USP15, PSAP, COL2A1, SELP

Column: 12920_2022_1306_MOESM3_ESM.xlsx-GO_gene_sets_used_in_the_GSEA-Unnamed_192
Caption: Additional file 3. GO and KEGG gene sets used in the GSEA
Genes (648): MYO1D, STXBP1, RPL27, FZD2, UCP3, RPL10, NIN, IL15, HES4, MAD2L2, KRTAP5-9, BLM, CAND1, PPIB, KLF7, LIN7B, KRT3, DOT1L, TRMT1, FAM20C, RREB1, FBLN5, NGFR, PEX26, SFPQ, ERGIC1, PRKACG, EIF2B1, RYR1, PLP1, MVP, OR4K1, ZCCHC17, PTPN6, GAN, LFNG, NPHP4, KCNH2, ALG10, CRX, CLOCK, ATP7A, FZD5, PIGV, USP38, NTSR1, PARP6, MSH3, SKIL, MYLK, SH3PXD2B, REV1, NTF3, TRPV1, ISG20L2, P2RX7, TALDO1, INSR, CASQ1, WDR1, WNT2, ODF2, CALM3, MEFV, SMPD3, RPS6KA5, ST3GAL5, FASLG, SSTR3, PTPN11, TNFAIP3, MAP2K5, PXN, C1QBP, CYBA, DNAJC10, DYRK1A, SCNN1G, YWHAH, HBB, NSFL1C, UNC119, AXL, LTBP4, SCARB1, TF, DISP1, GHRL, GCH1, PREX1, TAF1, S100A8, CUL7, MYO1G, SENP2, KIFC3, WWOX, PICALM, ADAR, ENTPD1, HSP90AB1, FLI1, ATP2A2, XRCC5, SPOP, GPR171, NRF1, PSMB1, RBM38, PIK3R1, RYR2, GAL, ACAD8, GTF2IRD1, ATP6V1E1, CCBE1, SPINK2, SPRN, MAPT, MAP6D1, MID2, SULT6B1, SLC39A4, ECE1, BGN, FIS1, PYGO2, TBC1D24, CCNE2, KCNA1, PRKDC, LY9, MYOD1, MAP1B, RPSA, USP1, MMP2, PPARA, CD207, SREBF1, HEXB, KLF3, BST2, SMURF2, LRRC56, CSF1R, SLC25A4, CLCNKB, CNKSR2, NRP1, CCNB1, SHH, MTA1, UQCRC1, ARID1B, NCF4, FREM2, PFN1, AIFM1, OVOL2, PUM1, CHD7, TFB2M, RP1L1, MDK, HSPA1B, RB1CC1, CIDEC, SLC9A6, CCR2, LALBA, ATRX, L1CAM, MOV10, CD3E, FBXL17, CPEB4, GSTT1, TRMU, GNPTAB, PEX1, PAX8, TSFM, SESN2, APP, CNOT12, ACADVL, NRG2, GMNN, NLRP3, CYP26B1, FOXP1, RAB25, PHB1, JARID2, PIM1, CABP4, ATIC, HACE1, ZNF239, PSMB4, CYB5R4, HDAC4, RPL26, TYROBP, REEP6, FYRD1, PKHD1, NHERF4, SHARPIN, ACVR1, IRS2, PITPNA, UBC, YY1AP1, XBP1, PAFAH1B1, CRLF1, CNOT3, MRPL44, AKR1C3, PLD1, PAX2, KDELR2, PTPRK, SYTL1, TRPV4, C5AR1, NBEAL2, OPRK1, DENND4C, WNK1, CDH2, MMP3, TLR2, PLXNA2, MYH9, SLC7A7, COL5A1, BCL10, PER2, TGFB1, PHOX2B, FXYD2, AGPAT4, KLRC4, PPARD, TLR4, ACHE, PSMD8, PDGFRB, RAB9B, BARD1, PDHA1, BOK, AGXT, LYN, ISL1, TRIM46, BOLA3, ABCG5, WNT10B, PTTG1, PPP3CB, PRKCZ, PFKFB3, CD86, MTG1, PHF10, LAMA5, JMJD1C, CDC42, NFE2L2, RILP, BUB1B, BSND, PPP2R3C, HCFC1, WAC, CHMP4C, PCNA, CTSK, NDUFS3, SLC39A8, KCNQ2, PIAS1, C1RL, POLR2L, CD8A, KLHL7, DNAJC5, ARID4A, CUL4A, BTG2, SMARCE1, MYL5, MORC2, ECHDC2, BUB1, TRIM44, PGAP1, TREX1, SEMA4C, GATM, WDFY3, SLC8A3, RHOA, STAM, BRCA2, ARMC2, TRADD, NFKB1, CDKN1B, USP42, INS, MTM1, RAF1, RNF31, TRAK2, FZD3, TTK, CDAN1, PPP1R3E, CALR, PEX5, MRPS28, NVL, NINJ2, RNF185, ODAD4, PEX10, S100A10, BBS4, VIL1, PTS, STAT5B, TRPV2, RAP2B, TERF1, TNNT2, FXYD3, ZDHHC13, EIF5A2, CLEC4A, HS6ST1, CHST3, MAF, CREBBP, RPL18, PIK3C2A, NCOA1, ITPKB, DPAGT1, BACH2, CFLAR, TSC1, ST14, DYNLRB2, DCX, CCL28, WNT16, SKI, TUFM, MBD2, CANX, PLAG1, TBX3, RNF43, HIRA, CLCN4, SPIRE2, RET, HCN1, ZNF135, RBM28, TGFB3, SMAD4, SEMA3E, CDC42BPB, MAML1, SLC6A1, RPS27L, TNFSF15, JAG1, POLR1D, CDC25B, MAGEL2, AOAH, NOG, ACTL6B, PPEF1, USP36, KCNB1, FBN2, SHC1, TBL1XR1, TRPC6, SPRY4, ATP9B, TESC, ZW10, SYK, LRRC8E, TGFB1I1, MCF2, NPAT, RPS21, S100A6, RPS7, PDGFRA, ATXN1, NHERF1, CAV3, FGFR3, CUL4B, PCK2, BNIP3, KISS1R, SMARCB1, TP53, OAT, MECP2, ULBP3, TNIP2, LPA, CEP164, APH1B, CHD4, TOE1, PSMC2, SPHK1, TMEM127, ZC3H11A, RNF113A, PHF20, RUNX3, DSP, LMNB2, LMO2, IFNGR1, INPP5E, CACNA2D2, MTHFD1, OAZ1, SPIRE1, CD80, VPS28, SGPP1, SLC12A8, KRAS, GLT6D1, TXNDC5, NPFF, PNPLA2, BMP2, BCL2, SRC, CCDC28B, PTPRS, ATP1B2, HERC1, IARS2, FADD, NDUFV1, SEMA3B, BANF1, CPAMD8, SMARCAD1, SPATA7, SMC3, PTPRO, BCAT2, FOXH1, MT1B, CAPN2, HGS, SOCS6, WFS1, PACS1, ZNF462, IKBKG, NAGA, SMO, SNRPN, CXCR4, NUDT19, CDH1, PRDX1, DHX40, CHRNA6, MSH2, IL23A, AGPAT3, GPR161, BMPR2, BCL6, FANCG, PLK1, KRT33A, MYO9A, CD40, ANKRD55, TMEM106B, IDUA, SELPLG, RAB22A, PSMD6, PTRH2, FGFRL1, PRKAR1A, PAWR, SOX4, RNF8, PPOX, LEF1, SUPT6H, KIF5A, DOK2, SLC43A1, RAB1A, RAB11A, FANCE, BAK1, PLOD1, POR, BMAL1, PVR, FANCF, UPK1B, P2RY1, IL12RB2, STAT1, HPS4, OPRM1, PLCB3, GPSM2, PTPRE, PSME1, PSEN1, PLVAP, VAMP8, PRKAG3, NUMA1, TBCD, DGAT2, VEGFA, RIF1, NOL3, PCCA, SNRPG, RNASE3, HSD17B4, LTBP3, RPL11, OR4D10, PYGM, RASA1, MYH3, NTRK2, RRAS2, AP3D1, PPP1R1B, ID3, GNAI2, LRRC2, TRAIP, KEAP1, SIX3, ATR, WNT7B, OXSR1, TRAF6, CIC, WAS, CBL, PRKG1, SLC2A4, BCORL1, MAPK1, PRKAG1, SMOC1, SOS1, RORA, DCHS1, TRH, CPNE6, PHIP, TPM2, NTRK1, NEK1, MAPK8IP3, SLC25A23, SNRPD3, CCL3L1, HTR1A, FBXO11, RELA, RAB5B, VPS33A, SCN5A, TRIB3, DCTN4, BCL2L1, PLN, PRKCA, KCNN3, RAB3GAP1, CAB39, MYF5, CDC6, SLC37A4, RRBP1, RAC1, CD1A, REST, PTEN, SMARCC1, MYO1E, FXYD1, NUMB, KCNK13, MAP1LC3B, RNF6, ZMYND10, CBLB, ACTG2, HAPLN2, RERE, NDUFB11, AP3B1, NLGN2, ATP7B, NFKBIB, MMP9, MYO18A, BBS12, PNKP, FAM50A, SNCA, PRKCG, TREM2, ITGA6, TOR1A, SARS2, ATP8B2, TACR3, NF1, RUFY1

Column: 12920_2022_1306_MOESM3_ESM.xlsx-GO_gene_sets_used_in_the_GSEA-Unnamed_193
Caption: Additional file 3. GO and KEGG gene sets used in the GSEA
Genes (652): KCNQ2, NFKBIL1, FZR1, SNRPN, FBXO38, TMCO1, THBS1, CCND1, PXN, ATP2A3, NTRK3, MRPS11, PCDHGC3, CSNK2B, CA2, IL7R, MMP1, XYLT1, NPC1, IL18, NFE2, DNAI1, CD3G, MYOM1, YWHAE, DRC9, MAP2, IFT81, PTRH2, VPS33A, KRT1, SLC25A36, IFT74, SOX6, LCAT, SLC2A1, HSPA8, TLR4, EIF5A2, RAD51C, FANCE, CSNK2A1, PDLIM7, KIF5B, ZC3H12A, POGZ, PDE4B, HK1, MAPK3, TRPM4, PRMT7, NR3C1, ECE1, STAG2, NUP133, AMZ2, TERF2, NSD1, IL13RA1, TRIM37, HOMER3, TARBP2, C19orf12, SPINT1, SNTB2, BAX, USP32, DLAT, NMT1, RTN4R, USP27X, NDST2, TPM2, BCAN, ARX, USP48, COL9A1, IMPG2, PARN, SLC29A3, IRF5, ADA, PIK3CG, HUWE1, GPRC5B, VIL1, SMAP1, ARF6, TXNDC5, OPA1, PPP1R12A, RNF40, LBP, OVOL2, BDNF, ZBED1, PCM1, LRRC32, NEXN, LTF, IL6, SUZ12, RPSA, KIF15, ACOX1, IL2RG, NANS, SDCCAG8, FECH, CORO1B, PITPNM1, WDFY3, WDR77, PPME1, ARF1, EPHX2, IMPACT, SUMO1, TSPAN14, CUL4A, CDK5R1, HCN1, MAPK9, STAT4, UBA52, NGFR, MMP11, KRTAP1-3, EPB41L1, CDK5R2, VEZT, RCC2, CBX4, ADAM15, MBD5, MKS1, SYNE2, ENY2, NDN, SEMA3E, IRF2BP2, FSCN1, MSH2, AZU1, CDKL5, DHX37, ITM2A, RAB3A, HOXA2, HSPD1, TNFRSF9, SCRT1, SLC9A7, AK2, SLC13A5, LAS1L, CUL3, PCSK5, RGS4, RXRA, POM121, UMOD, ADAR, SMN1, PPP2R1A, IDS, SUV39H1, EHMT1, BSG, DTNBP1, MAPKAPK5, IDUA, SHH, CHMP4C, TBXAS1, CLEC4D, NEK2, SETMAR, PSMD9, TPCN1, COL2A1, JAG1, SMPD1, LMTK1, OPRM1, TCN2, RIPK4, TRAT1, CNOT2, CEP290, CDH2, PRKAA1, SAA1, VKORC1, LPL, SON, IRS1, ACTL6B, TCF20, RREB1, RAF1, PSMB5, KCNK17, RDX, RNF125, YWHAZ, SPTBN5, KLF7, FOXK2, NARS2, PDCD1, PEX1, SRPRB, SPATA7, ATRX, EMG1, TNKS, LMOD3, RAB1B, RIN2, PRKCA, KIAA0753, IPO4, XRCC2, DCTN5, RTN4, GUSB, TNNI3, ZDHHC2, ANK1, KCNN2, CBS, ABCD4, B2M, CHD7, HADHA, CCND3, CLDN11, ATP7B, PLXND1, BAZ1B, PTPRF, RPL35, PARVG, PRNP, PML, KGD4, WT1, CA6, MMP9, NPPA, TNKS2, TOPORS, ABCC2, STAR, CALM1, FMNL1, CLCN5, SLC8A2, COXFA4, RNASE6, MAF, MMP28, PPM1A, S100PBP, MLLT6, BACH2, SHOC2, PPP3CC, MUSK, MYF6, PSME2, RET, ATP6V0A2, GMIP, TRIP11, OXTR, YARS2, DPH5, SLC17A7, RANBP2, BCL2L1, RBMXL1, MAP1B, CLCNKB, CBL, B3GALNT1, HTR1D, ZFP36L1, GPR132, RASA2, BMP1, PSMC3, RTTN, PLA2G2A, CD3E, UBE2N, MYOG, ERLIN2, GTF2IRD1, NDUFS4, TMEM43, TSEN34, LRP8, PSMB7, RNF113A, IMPDH1, APOA1, NIPBL, SMN2, SPAG1, RIOK3, WDFY1, TUBA1A, SORT1, PIN1, CCDC28B, YWHAB, S100A8, RPS20, PDHB, EXT1, FOXH1, GSTZ1, INSR, MECP2, FOXP1, TPR, RYR3, DHX16, P2RX1, SDHD, STX7, ACTN1, BUB3, RAC1, SLC30A10, CDC73, TREM1, PALS1, SULT1A4, WRN, YTHDC2, LAMA2, SLC25A22, RAC2, BBS4, SLC13A3, SIRPG, AIP, SRI, NPFF, TWIST1, SREBF2, TGFB3, SESN2, CD1C, GHRL, FGF17, SERPINH1, SMARCD3, PAX2, NDUFS2, CTH, RPL27, RNF14, PPP2CA, SPSB4, SVIL, P2RX7, PHOX2B, RNF8, DTL, IFI16, CASP1, CBFB, ACTN2, BLM, MTHFR, SLC6A1, CBLB, SART1, OGT, TNFAIP6, CACNA1H, WDR1, ARFGAP1, PARD6G, FGFRL1, STARD7, SEMA6A, RDH14, ACADSB, TRRAP, NASP, SULT1E1, MTDH, NF1, UGP2, PNPT1, ASAH1, SREBF1, SDHC, WNT1, SMAD1, STIM1, SP3, SPHK2, TRAPPC4, CUL7, MKRN3, WNT3, CHRNA9, RIC8A, MAD2L2, RAB5C, PIGZ, CCR6, FANCL, PACS1, NR4A2, PRKDC, CNOT3, DYNLL1, EVL, F11R, P2RY1, KCNK12, KIF23, FBXO11, TAF6, TRIT1, ITPKA, PTPN3, KRT6A, NUS1, PMAIP1, CAPN3, CD86, TPM1, AHR, ABCG8, FANCA, NAGA, MVP, FBN1, AGPAT4, MT1E, PIK3R3, SLC7A7, BST1, PHIP, SCYL1, REV3L, VPS25, UQCRC2, DPAGT1, NRAS, MYO1F, PAX8, PPIA, SPAST, UBAP1, RBBP4, HTRA2, AASDHPPT, NKX3-1, CDC25C, IL33, VPS35, RAI1, CD19, BTRC, GATA1, KIT, GOLPH3, COL9A3, MAP3K7, AOC2, BIN1, RAB9A, ARV1, RAB40C, PTPN11, WNT10B, RPS23, ISL1, CPT2, RND2, GBF1, FKRP, RRM2B, SMAD4, WNT2, TRIM5, NDFIP2, SMARCC2, GM2A, MESP2, PPID, DOC2B, ADK, NDUFB8, LYN, MAPT, PFKFB4, SKP2, BGLAP, CDC42, GAD1, WAC, MDK, LRP1, SMAD3, CACNA2D4, RECQL5, NDUFV1, ALDH18A1, RAB4B, PIK3C2A, NOTCH1, NEB, ITGA2, YTHDF2, TSPYL6, NOTCH4, NRL, APLN, CD44, TUBB3, CALR, HCFC1, RYR1, P2RY6, PRKCZ, IL17RC, PDE6B, GRIN2B, SPP1, LDHA, SLC2A5, MAML3, PPP1R3B, LYL1, CAMK1D, MC1R, PSPC1, PTPN12, VPS36, HLCS, PIGG, SPG21, RPL11, CNOT1, PLXNB1, MYO5C, ASH2L, MYSM1, DYNLRB1, PTEN, TFRC, RRAS2, MID1IP1, MEIS2, P2RX4, PRR7, TRIM24, VPS33B, CD40, RANGAP1, ZCCHC8, RERE, ABCC11, PINK1, MAG, JPH4, LYST, PIGS, CDC20, TNFSF4, ATR, SOX10, CDK5RAP2, SNX4, TWSG1, DES, CDK10, CD83, RPS19, XPA, SNRPE, OCRL, YES1, RIPK1, CASP5, SLC25A4, RFX5, ACTB, HYCC1, MCTP2, PBX1, RNF6, PIK3CD, HPS6, HPD, WDR35, BRAF, CALM2, CHMP7, PTDSS1, MMP2, PMP22, ATP6V1D, NPM1, MBD2, FLNA, PRKCD, RPS27L, FAS, ADD1, PIGL, SORL1, TRIM14, SLC9A6, POMC, LEPROT, REL, IFNGR1, NTRK2, PDE6A, ESR1, PTCH2, UBB, ABCA1, SNCA, OR10G7, COQ10A, PLAA, CCL4, CCNE2, CUBN, ZNF81, MAPK1, REN, AAAS, BAP1, GDPD3, REST, OSM, AVP, RTN1, DDIT4

Column: 12920_2022_1306_MOESM3_ESM.xlsx-GO_gene_sets_used_in_the_GSEA-Unnamed_194
Caption: Additional file 3. GO and KEGG gene sets used in the GSEA
Genes (637): TTYH3, ABCD4, PCNA, COL11A2, SRR, CUL4B, TNPO3, SEMA4A, NDUFV2, NTNG2, CFTR, MYOM2, SOCS5, PRDM9, TNNT3, LIG4, P2RX4, TMEM43, ZFR, MECP2, PRICKLE1, KL, PROC, FGF19, CDC20, TUBB1, PPM1B, POMT1, FAT4, PHGDH, RERE, KRT3, TMEM38B, MMP14, SNX6, RASA2, RPL26, KCNAB2, NEK3, SUPT7L, IL33, ATP7A, ING1, TPM3, MCM3AP, LDHC, TIAM1, PPP1R12B, PAF1, PHACTR4, CAPN1, PNN, TCF4, CASP4, MCTP2, NRP1, SLC37A1, SLC6A1, TGDS, LYN, COLQ, HCN1, STARD7, PEAR1, CDC23, TRIB3, DTL, MINK1, CRADD, P2RX3, STAT1, PRKAR1A, MYO9A, SH3KBP1, KPNB1, CUL7, NUMA1, RPUSD4, UBE2T, PDGFRA, BET1L, NAGS, TFDP1, RAB5A, WNT7A, TNFRSF1A, ATP6V0A2, DNAJA3, HDAC3, MAD2L2, RIPK4, IER3IP1, CCR6, KCND3, OGDH, RAB27A, RAN, PARN, POLR3K, P2RY2, LOXL3, ACTG2, KLHL7, PDE3B, NOX4, DYNC2LI1, MYEF2, GNAO1, IFT140, BIN2, SOS1, SORT1, DDX3X, S100A8, BDKRB1, FOXP1, TMEM126A, PARD6B, POFUT3, TBX22, IDUA, USP9X, TYMS, PRKAG2, RAP2C, RAD23B, BECN1, DONSON, DALRD3, CHRNE, NUBP1, FKBP10, PARD6A, SCT, SULT1A2, P2RY1, MEGF8, STOML1, LMNA, PSMD10, MAPK9, PDK1, ZNF282, SEC23B, KLF7, TCHP, LPIN2, AMIGO3, PSMB6, RNF6, PYGO2, SLC6A4, CBFB, CAV3, PRKAA1, CCND2, SLIT2, RBBP6, LAMA2, CACNA1A, PIK3CB, SULT2B1, PROS1, PLA2G4A, CD96, NSD1, PRRT1, GPAM, LCN2, SLC25A26, EXT1, STK3, GNB3, ZW10, ETFB, PPP1R9A, MBTPS2, INS, SAMD9L, NTRK2, CHST3, CORO1B, ISCA1, LZTR1, KIT, PDGFRB, MC1R, TBCE, NPY2R, NPM1, CTLA4, PTPRG, TSPAN14, CACNA1H, NUCB1, HS6ST1, COL6A2, RNF128, GORASP1, IMPA1, TOP2A, PARP14, PRKDC, BSG, RIPK2, RPS6KA3, NBN, TGFA, IL7, CD79B, EBF3, ITPKC, ZYX, DYRK1A, PIGY, MAP3K12, KCNQ3, PSEN1, ATP1B3, CYP2S1, NDRG4, PCDH19, PRKCG, FIS1, WDFY3, IRS2, SPAG9, SMARCC2, MAPK4, MYH3, PSMC4, CCL5, AHR, B3GALT2, BAX, CNOT1, NDEL1, PPT1, PELI1, SMAD7, MCCC2, OXA1L, PODXL, NOTCH2, STAG2, MAF, TMEM129, PDHX, SF3B1, UPK2, ATP2B1, TBPL1, RAF1, IDH1, POLR1A, SQSTM1, NIN, LRPPRC, WNT3, ANKRD11, PCDH9, HADHA, ERCC6, CALM2, AURKB, AEBP1, UTRN, TNF, INPP5D, SLC22A13, SUPT3H, TSEN54, XPA, CHPT1, CD164, KYNU, CDK5RAP3, MAPK7, ADIPOR2, PTPN1, MMP2, PCSK7, ULBP1, FANCL, TBXA2R, MOV10, TBX18, RTN4, COG6, SLC25A20, PPP3CA, PRKAB1, PRPS1, BBS7, TFR2, SPACA1, MAPK3, SLC30A1, MYOD1, NOS3, MEIS1, HCRTR2, PEX14, CD79A, RNF25, CDK5RAP1, ITGA1, ZAP70, TRADD, NEUROG1, MSH5, WASL, CHD7, SCNN1B, HTR1E, ACTL6B, PGM1, ACTR3B, HIRA, S100A9, SFRP1, TBC1D24, PALS1, PAFAH1B1, WDR35, ATP6V1A, DYNLT1, NKX3-1, TAF1, RSRC1, CASP3, ACACB, PPFIA3, PPP3R1, RBX1, ATP7B, CD247, MAP3K14, WAS, IL26, DUSP6, PLA2G7, SMO, TNFRSF9, RND2, SLC39A13, SLC39A8, SLC30A2, SH3GLB1, IMPDH2, TOPORS, SKI, NR0B1, ROCK1, PRKCE, SHOC2, PITPNM2, LAMA3, LOC102724197, SMARCE1, ITGA2B, PHKG2, IL1RAPL1, SYK, RGS4, UBB, NR4A2, OR13A1, ATP6V1G2, FREM2, DYSF, ULK2, EXT2, SHH, RDH12, LEMD3, TACR1, PLA2G2A, PTDSS1, PRPF3, BUB1, RPL23, SMYD2, MYOM1, FOXH1, DIP2B, CDC42, LRTM2, SON, SNRPF, PLVAP, FZD5, LEFTY2, KRT7, RAB22A, NMI, SLA2, SMAD4, LRRC8E, POLB, NSFL1C, BCL2, CALCR, SLC35A3, SDHD, CCR2, TIFAB, UQCRFS1, UBE2V1, KIF5C, ALG2, LFNG, TTC8, ZNHIT3, TRIM21, FRMD4A, BBS4, P4HB, KIF2B, ZNF148, NEK1, MKKS, RFC2, ABCC11, TRPM4, BCL3, RPL23A, SEC61A2, KCNK6, LPL, MAP1A, CD1A, NUP188, SUCLA2, PPHLN1, PTRH2, EXO1, WNT6, SLC30A5, LAX1, YAP1, NOG, SOCS1, ADAM23, RPS24, CWF19L1, BAZ1B, PPBP, CSNK2A1, ADAM17, PPP1R12A, MYF5, P2RX1, CLIC3, NCOR1, EFHC2, HOMER2, MRPL2, BAD, POLE, FGD6, DPAGT1, NIT2, TGFBR2, STK11, HACE1, RBM28, ATF7IP, RAD23A, ATP2B4, TOP3B, RTN2, ARRB2, KCNA1, RAP1A, NDUFB3, LTBP3, COG1, MYH6, HELLS, OTX2, UBE3B, ARX, LIF, SEMA3E, CUL2, IRF5, PIK3CG, SRC, SRF, SMG7, PRLR, PEX12, MX1, RBM15, HDAC8, NAGLU, MAP1B, MYB, SAMD9, CDKN1C, TBC1D23, RNASEL, ARL13A, PSAP, SLC38A2, JMJD4, OXCT1, SERPINF1, PTPN22, PRTN3, CD1D, RAD21, CXCR4, NUP133, CDH2, BMP7, ERLIN2, AKT1S1, SPTA1, BTRC, RIN2, NIPBL, TTK, MEN1, USP27X, LRP3, CD3G, BBS9, IL23A, IRX3, SIRT7, IFI27, MAPT, CYB5A, BMP5, MYO18A, TNFSF8, ATP6V0E1, KPTN, RSPRY1, THG1L, APH1A, FGF3, NFE2L2, RBCK1, DST, TERF2IP, PITX2, RPL27, PABPC3, MNAT1, RBM8A, DDHD2, RNPC3, PINK1, BMAL1, SIN3A, NUDT1, JMJD1C, SYNJ1, IFT80, ZBTB7B, MT1F, HSP90AB1, REST, AZGP1, SDHC, ADARB1, TLN1, YWHAE, BRCA1, CNP, TSC1, PSAT1, HOXA1, HYLS1, KLF4, CD40LG, RAC2, RBBP7, EHMT1, TRIP4, TBL1XR1, GPR84, B3GALNT2, BGLAP, PURB, RPL35A, NPFF, PYCR1, TRMT1, TEKT1, PRKACA, HSD17B7, CFB, TRIP13, ITGB2, RYK, CD9, PIK3R1, WNT1, PTEN, NDUFS4, IL27RA, CDC25C, CHFR, ORMDL3, BRIP1, YWHAZ, IL6R, SHARPIN, NDUFS5, CNOT2, STEEP1, PPIA, RPP21, CANX, XYLT2, LCK, SLC3A1, NEUROD2, PANX2, USP30, PDGFB, POMGNT1, CRTAM, OR8A1, LRRK1, DMXL2, PPP4R1, DAZ3, STK4, HYAL2, MRPL1, ALG13, STYX

Column: 12920_2022_1306_MOESM3_ESM.xlsx-GO_gene_sets_used_in_the_GSEA-Unnamed_195
Caption: Additional file 3. GO and KEGG gene sets used in the GSEA
Genes (646): SOS1, ITGB4, SMAD3, METTL5, MAP1B, MCCC2, TIMM22, ELOVL5, PTGES2, PHF12, MDH2, GGPS1, PTPN2, ABCA4, S100A13, SLC8A3, OR2H2, GTF2H5, TRIM39, ARRDC4, PAX8, PLA2G4A, ACAT2, CDC16, SMAD5, NTSR1, LIMA1, SPINK5, PROKR2, MAPK6, ADIPOQ, PSMD11, GALNT4, KPTN, IL21, SPOCD1, TRIM8, GCM2, IL18RAP, UCP2, MYD88, GJA5, PDXP, MINK1, PTEN, NOS3, PTPN11, ITGA5, MMACHC, CD276, SIRT6, UCHL5, RARG, CASP3, ARK2C, PYCR2, PIK3CG, MBTPS1, NDEL1, LTV1, AVPR1A, TAF13, RAB34, CCND3, SPOP, DYNLL1, MYOC, ARRB1, IL33, GTF2E2, ARNT, NAPSA, PEX1, NR1I2, CD4, AXL, SLC1A2, PPP3CA, ABCD4, NDUFS8, SLC4A4, ZNF148, ANKFY1, BCR, NEU1, STXBP1, NFKBIZ, KIF14, STAG2, ZNF559, IGHMBP2, XRCC2, CDC42SE1, SLC25A42, VPS53, ZDHHC7, TNFRSF4, TRMU, RRAS2, SLC10A7, GEMIN4, MMP15, MT1G, KIF5A, EP300, PHF21A, MPV17, MAPK10, PLCG2, ROPN1L, ACTL6B, SMARCA4, PPP1R9B, RPL31, MRPS22, PNKP, RIPK1, ITPR1, BDNF, NME1, NDUFS4, VN1R2, RAI1, CTNNB1, MEF2C, CFL2, PTK2, TACR3, DHX30, TBC1D14, ZNF622, RAB13, DZIP1L, CCNB2, MAFA, CD244, CCDC40, BGN, MYH10, ITGA2, WDR77, NEFH, CHKB, NME2, CCNA2, CRTAM, SLC9A1, DUSP26, PDPK1, GHRL, ZIC2, RAP2B, SLC45A3, CCL7, RARB, CPNE1, RAC2, ZFYVE1, MAP3K4, TCIRG1, NSF, TK2, CDH2, KCNB1, XPC, ISOC2, PDE4D, SAMD9L, PKD2L1, IFT20, FXR1, PSMC5, LAMA2, FGD6, KLF4, RARRES2, CALCA, MAK, KCNQ3, DEPDC1B, SYCE1, FXR2, KRT16, BST2, WEE1, RAB11A, KRT17, SI, AKT2, PIF1, RYR1, GABRD, KIF3B, ATP6V0A1, SPACA1, ODF2, SPG21, REEP6, CEACAM1, ASXL2, LMOD3, ATG5, SDHA, APBB1IP, LRP5, LGMN, SIM1, NOG, PDGFRA, IDH3B, HAT1, KLHL21, CLTCL1, RAC1, ALKBH5, PTPRH, SPAST, CEP70, BRCA2, ATP6V1E1, CHPT1, PCDH19, PRKAB2, HCCS, NPFF, BCS1L, MMP3, RAP1B, GATA2, PEX26, CD1C, STAT5A, TNPO3, B3GALT1, PRDX1, VWF, PTGER4, PLA2G6, PSMC2, UPK3A, CIAO1, SHOC2, CCAR1, TTN, ERBB3, MSH2, CALR, MACF1, EIF2AK2, STK4, PPP1R12A, CD34, SMAD4, CUL4B, DYNC1LI1, BRAF, INTS1, DPP9, POU3F4, KDELR2, LMNA, CCL5, CD79A, COG8, SRPRB, PTPN12, TRIM21, TAF1, SRR, SNRPG, PRNP, SRF, KLHL22, ATP1A1, GJB1, PER1, YBX1, OPRD1, BCHE, ING2, FIS1, LAMA5, SERPINE2, SORL1, APOA1, ACAD10, WFS1, TRIM67, RBX1, PKD1, COL6A2, CHD4, WNT7A, CSPP1, NDUFS5, CXCL10, SHC4, OGT, P2RX4, METTL3, PRKCQ, YBX2, LEMD3, TAF4B, MAP2K5, RAPSN, NCK2, IL1R2, CD38, MYH7, SLC25A24, CAPNS1, BARD1, TBX3, IMPA2, HERC1, TLR4, PPP2R3C, TBXA2R, TBX15, CHRNA10, TNFRSF13B, RAD52, RPS6KA3, PDK2, SOX4, CD74, DDHD2, TUBB, SMARCD3, UQCRH, TAF5, BTK, SOX18, IRX1, XRCC4, SNCA, STAT3, TRIP12, CHMP5, SLC35B4, LGALS3, KLHL7, TREX1, MAPK8, BMPR2, NAV2, RFPL1, SRPK1, PIK3C2A, CHRNA9, POLD1, HTRA2, ATP8A2, FANCA, LST1, WDR73, NAV3, FBXW11, IGF2R, ZC3HC1, RND2, VEGFA, ZBTB16, BLK, TINF2, GLDC, ATG10, MPO, TNFRSF14, RNASE2, KCNK9, RPS25, NLGN4X, RARA, SERPING1, PODXL, ISLR2, SMOC1, ITGA3, ARSB, ALDH7A1, COL8A2, IL1RN, MMRN2, SYNE1, UBE3B, TMEM63A, SYCP3, NDUFS3, WHR1, TUBB3, DAZ3, PRKCE, HMGA2, PINK1, AQP1, RNF125, CDK5RAP2, TP53, CLEC2A, S100A10, TBX18, BUB3, VPS36, ITGA6, UBC, FBXO11, CDK5R2, XRCC1, PPARA, OR4K2, DVL3, COX5A, TAP2, RNH1, SOX10, PRSS12, REV3L, ULK1, CNNM2, SAA1, ZGPAT, TMEM107, RHOA, PIGN, SDF4, SULT2B1, PORCN, TGFBR2, FXYD5, CALM3, ITGA4, PLA2G3, P2RY6, LXN, TRPM4, RREB1, RPL24, PAK1, MYH6, PICK1, RASIP1, CHST3, CD14, CHST8, NF2, ELN, GDF5, NF1, FLI1, NSD1, PDE6B, PTTG1, FZD7, CALM1, SPTAN1, GATA1, STT3A, PTDSS1, CDK6, HLA-DPB1, MAOB, RPS27, TCOF1, ERLIN2, TRIM17, RAC3, SAP30, RASA2, PLA2G2A, GALK1, IRAK4, USP38, KRT9, HPGD, LGALS9, RET, RAB1B, TGFBR1, DRG1, PRKAR1A, SMAD7, LYN, MMP2, SLC3A2, ANKH, PEA15, RIPK4, TPM2, VPS33A, POR, STK3, PTAFR, FZD5, CEP135, MAD2L2, ATM, ATP6V0A2, SNRPA1, FANCE, CD46, CD1E, MYH3, VDAC1, GNS, SLC39A4, FOXP1, PPP5C, PEX19, NPPC, SLC6A1, SOD1, TRAPPC4, NEK9, NUMA1, MCTP2, PARD3, ROCK1, TOPORS, RPS6KA5, SLC12A6, SLK, CXCL9, PRKACB, ADAM9, SYNJ1, MX2, LAMB2, SULT1A1, SLC37A4, SMARCC2, ALPL, CNKSR2, P2RX3, PSMB7, NDUFS2, FANCL, RBBP8, MBTPS2, MYOCD, POMC, SOCS3, RB1, ASH1L, C19orf12, LAPTM5, ACSL4, CUL1, PPP1CA, NCOA3, OTX1, CD1D, KRT6A, LUC7L, GBF1, PEX10, TATDN1, DHX16, FXYD2, BLMH, REN, SHANK3, RELA, ACBD5, COASY, MRPL4, BMPR1A, MAP2K2, CACNA1I, TRIM24, THBS1, KMO, MRPL44, BMP1, TNFRSF1B, LTBP3, CWF19L1, MTMR14, AFF4, CUL3, XYLT1, TFAP2A, SGPL1, RAPGEF6, KIT, THRAP3, NRAS, HTR2A, TMPO, CLIC6, CD28, OTX2, KIF22, PAG1, TMCO1, SDHD, POLR1C, REST, HACE1, WAC, RUNX1, TJP2, SLC44A4, CEP63, CUL7, LIPA, SNRPN, UBE2T, VDR, SLC4A1, MAP3K3, ZP3, PRDM9, OPN1MW, GLRX2, KRIT1, NCOR2, TNIK, GBA2, UGDH, CLEC11A, MYOG, DAZ2, PPIA, EOMES, TSPAN7, NPM1, PSEN1, SLC30A3, IRF3, SLC9A7, PCM1, HPN, RIT1, NOX4, MIA3, SLFN11, MCTP1, SP1, CACNA2D2, NMT1, SPARCL1, CCNH, RANBP2, TFRC
